Gene lists read by software from the paper's tables and supplementary files (Rummagene). Names were converted to human gene symbols, whatever the organism studied; row order is not kept.

Genes (17): ADAM2, ALPL, ATP11C, ATP1B3, ATP2B4, ATP5F1B, DSG1, GLIPR1L1, HSPA1A, HSPA1L, HSPA2, HSPA5, HSPA8, HSPD1, SLC16A1, SPACA4, SPAM1
Column: animals-15-00484.nxml-Table_1-Gene_Name

Paper: PMC11852025
